Paper: PMC2661596
Gene lists read by software from the paper's tables and supplementary files (Rummagene). Names were converted to human gene symbols, whatever the organism studied; row order is not kept.

Column: zdb965.nxml--Genes
Caption: in DIO mice exposed to βL, and quantitative RT-PCR experiments also verified these results (**Table 2**)  Expression of genes related to energy metabolism and mitochondrial functions in the liver, muscle, and white adipose tissuePGC1αNRF-1mtTFACPT1UCP2AMPKα1AMPKα2PPARγCOX4COX7GLUT2GLUT4PPARαSIRT1SIRT3UCP3FASNLPLATGLSCD1AOXSIRT2
Genes (16): ACOX1 UCP2 SIRT3 SLC2A2 SLC2A4 PPARA LPL NFE2L1 PRKAA2 UCP3 PPARGC1A FASN SIRT1 SIRT2 SCD PNPLA2
